Gene lists read by software from the paper's tables and supplementary files (Rummagene). Names were converted to human gene symbols, whatever the organism studied; row order is not kept.

Genes (36): ATF1 BCL11B BCL6 BRD4 CACNA1A CCND1 CDH1 CDK4 CNBD1 DMD EP300 ERBB2 FBXW7 FCRL4 FGFR3 FGFR4 GNA13 GNAS HMGA1 KAT7 MECOM MUC4 MYC NFATC2 PIK3CA PLAG1 PRKAR1A PSIP1 PTPRC SF1 SPOP STAT3 STAT5B TAL2 TERT TRIM24
Column: 44320_2024_65_MOESM1_ESM.pdf-35-Gene

Genes (23): ABL2 ATP1A1 CHD4 CRTC1 CTNNB1 DDX5 FCRL4 JAK1 JAK3 MAPK1 MSI2 MUC4 NFATC2 NOTCH2 NPM1 NRAS NT5C2 PAX3 PTPRC SALL4 TBL1XR1 TERT TLX3
Column: 44320_2024_65_MOESM1_ESM.pdf-35-Gene_1

Genes (11): BCL6 CCND1 CNBD1 JAK3 MUC4 NRAS PPM1D SALL4 SOX2 TERT U2AF1
Column: 44320_2024_65_MOESM1_ESM.pdf-37-Unnamed_0

Genes (6): BCL6 GNAS NFATC2 NT5C2 SALL4 TERT
Column: 44320_2024_65_MOESM1_ESM.pdf-38-Unnamed_0

Genes (16): CCND1 CDK12 CLTC DHX40 EFCAB3 ERBB2 FBXL20 GSDMB INTS2 MSL1 MYO1D NEUROD2 PSMD3 PTRH2 STARD3 TCAP
Column: 44320_2024_65_MOESM1_ESM.pdf-41-LASP1

Genes (41): AHNAK2 AKR1D1 ANKRD12 ARL17A ASCL1 BTAF1 BTK CABLES1 CDH10 CLTB EIF5AL1 ERICH1 FBXW10B FCGR3A FMNL1 GGA1 GOLGA6L1 MAFA MAML3 MBD2 MUC22 MUC5B NBPF11 NKD2 NOTCH2 OLFML1 OR11H2 OR4F21 PDE8A PDXDC1 POM121 POTEH RBM15B RFPL4A SIGLEC15 SP8 TFF1 TUFT1 USF3 XIAP ZNF254
Column: 44320_2024_65_MOESM1_ESM.pdf-42-Unnamed_1

Genes (42): AGAP6 AHNAK2 ALPG ARMCX4 ATRX CCDC74A COL22A1 CUL4B DDX11 FAM86B2 GJC2 GOLGA6B HCAR3 IGLL1 KMT2C KRTAP10-4 KRTAP10-6 KRTAP4-7 KRTAP5-5 MEF2A MNX1 MTOR MUC17 MUC2 NCOR2 OR2T33 OR2T34 POM121 POM121C POTEE SLC2A3 SMARCA2 STK32C TAF4 TMEM14B TRIM64B TRIP11 TVP23C VCX3A WFDC1 ZFPM1 ZSWIM6
Column: 44320_2024_65_MOESM1_ESM.pdf-43-Unnamed_0

Genes (45): ADAM28 AGAP6 ARHGEF15 ARMCX4 BCLAF1 BPTF BSDC1 CD209 CELA1 DMRTB1 DNAH2 FAM47C GDF7 GJA3 GOLGA8J GTF3C2 KL MAOB MUC17 NCOR2 NSFL1C NUTM2G OR11H2 OR13C5 OR2L8 OR2T33 OR4F21 PCDHB13 PLVAP PPM1E SHROOM2 SLC5A9 SPATA31C1 SPATA31C2 TAF4 TEKT3 TRPC7 TTN TUBB2A UST VENTX ZNF594 ZNF780A ZNF875 ZNF90
Column: 44320_2024_65_MOESM1_ESM.pdf-44-ZNF780A

Genes (42): A2ML1 AHNAK AHNAK2 ALMS1 ATAD3B B4GALT5 CAPZA3 CCNB3 CENPL CTAG2 DCAF17 EFNB2 GOLGA6L10 GOLGA6L4 HPN KRTAP5-5 LILRB2 MACF1 MDC1 NBPF12 NCOR2 NEFH NPIPB6 OR13C5 PARVB POLR1A PRB1 RESF1 RGPD5 RRP7A RUBCNL SLC2A10 SLC5A1 SLC9B1 SLFN13 SPATA9 TPSAB1 TRIM64B TRPM4 VCX3B ZNF257 ZNF98
Column: 44320_2024_65_MOESM1_ESM.pdf-45-USH1C

Genes (6): FFAR3 GPR32 VCX3B VSTM2L ZNF98 ZNF99
Column: 44320_2024_65_MOESM1_ESM.pdf-46-KLHDC4

Paper: PMC11535030
